Paper: PMC13422894
Source: Rummagene, which extracts columns of genes from supplementary tables. Genes are given as human symbols even where the study used another organism, and not in the table's order.

Column: v1.xml-Table_3-Nearest_Gene
Genes (6): TFAM SPRY4 KIT PLCL2 LZTR1 BAK1
